Paper: PMC9992741
Source: Rummagene, which extracts columns of genes from supplementary tables. Genes are given as human symbols even where the study used another organism, and not in the table's order.

Column: Table1.XLSX-ST1_APoverview-Unnamed_3; Table1.XLSX-ST1_APoverview-Unnamed_7; Table1.XLSX-ST7_APdiseaseLit-Unnamed_3; Table1.XLSX-ST7_APdiseaseLit-Unnamed_7; Table1.XLSX-ST10_groupsArthur-Unnamed_5; and 1 more
Caption: Click here for additional data file
Genes (271): EWSR1, GXYLT1, IL5RA, PRDX6, C1QTNF3, ITIH1, NAGPA, PCDH10, CD46, SUMF1, INHBB, LACRT, MATN4, CHI3L1, RNASE1, DKK3, TNFRSF1B, DBI, GHR, SELENOM, ENPP7, CA10, FGFBP3, KIT, ITIH3, MXRA7, DNAJB12, SERPINC1, WFDC1, SCARF2, RSPO4, OPCML, HPRT1, FABP3, SOD3, HTRA1, SMOC1, FCRL4, MAP1LC3A, ATF6, CYB5D2, NLGN1, SOST, CTSV, LRRC32, EFEMP1, COL13A1, FLRT2, NEGR1, AHSG, GDF15, CTHRC1, TIMP4, CHAD, CHGA, MFAP2, PLAUR, TMED10, ITLN1, HAVCR1, GPC5, APOL1, TREM1, RNASE4, EPO, CACNA2D3, SVEP1, IL22RA2, MSMP, GNPTG, MSR1, EGFR, MRC1, CCL23, PENK, IL1R2, COL2A1, CTSB, NNMT, PIP, NRXN3, NPPA, TREM2, CAPN2, C1QL1, UXS1, IGF1, KDR, ADAMTS13, EPHA2, CD5L, EMILIN3, CSMD2, CST5, CNPY3, MMP7, GC, CDON, PI3, PFDN2, AMBP, B2M, CCL21, RBL2, TXNDC5, APOF, MLN, PLXNB2, CPLX2, TNXB, NTN1, LTBP4, BCAN, RBFOX2, SELL, SELENOW, NFASC, SLPI, CRYBB1, TPSAB1, CNN1, CLEC3B, SPINK7, MANSC4, PTGDS, REG1B, ENTPD1, ALDOC, VWC2, IL15RA, TPRKB, IGFALS, CA3, WFDC2, GREM2, NOTCH3, TAGLN, MXRA8, MFAP5, AIF1L, C11orf87, ATOX1, SPINK14, TFPI, MYL3, COL18A1, CBR1, IL18BP, STC1, BOC, ZHX3, FAS, CR2, NPNT, FAM151A, NCAM2, ASPN, MAP2K2, TTN, LUM, HEXB, GABARAP, AGRP, PGD, PXDN, PCOLCE, ENPP5, ACTN2, COL1A1, KLK7, NTN4, TNFRSF1A, GABARAPL1, CLMP, ADAMTS5, ACYP2, NPPB, CRIP2, SET, RANBP3, GM2A, FMOD, CHRDL1, HSPB6, C6orf58, LGALS3, COL3A1, CBLN4, LEFTY2, VEGFD, DCTN2, NBL1, ASB9, F2, IGF2R, CILP2, REG4, RSPO1, IGFBP2, FBLN5, REG3A, MYL6B, MMP12, CD55, CDCP1, TNFSF15, CST3, PARVA, SERPINF2, TRAPPC3, CAPG, THSD1, KL, IGFLR1, CRTAC1, CFP, NCAN, IGFBP3, LMAN2, ADAMTSL1, PTN, GSTP1, TMX3, VEGFA, TFF2, DDR2, KIR3DL1, RRM2, CHGB, DCUN1D1, CLIC5, HS6ST3, CCN5, ARFIP2, C5, RSPO3, IGDCC4, IGLL1, PCDHGA12, CST2, TFF1, CCDC80, PPY, SPINT1, NPW, FABP4, MFAP4, TNFRSF11B, CA6, SPON2, DCTPP1, TPSB2, CD248, PDCD6IP, C1RL, PTPRD, DPT, TFF3, DSC2, PEAR1, MRPL21, COL11A2, CHIT1, CXCL10, CXCL8, RET, SEC13, SPON1, FSTL3, THBS4, SLAMF1

Column: Table1.XLSX-ST1_APoverview-Unnamed_5; Table1.XLSX-ST7_APdiseaseLit-Unnamed_5
Caption: Click here for additional data file
Genes (257): DNAJB12, VWC2, RANBP3, MANSC4, FGFBP3, PCDH10, HTRA1, BCAN, LACRT, COL13A1, EMILIN3, SVEP1, TFF2, IL5RA, GSTP1, CST3, CHRDL1, PRDX6, CRTAC1, TNFRSF1B, LMAN2, MATN4, NNMT, TPSAB1, TPRKB, IGLL1, IL18BP, CR2, RSPO3, ITLN1, KL, FABP4, EPO, CSMD2, CNPY3, PFDN2, RRM2, HEXB, DKK3, C6orf58, NAGPA, WFDC2, LGALS3, TAGLN, AMBP, F2, DSC2, CBR1, SLAMF1, ATOX1, DCTN2, SUMF1, PDCD6IP, RNASE1, GREM2, GXYLT1, CCL21, COL2A1, NTN4, NLGN1, ENTPD1, DDR2, APOF, MXRA8, PLAUR, HSPB6, COL3A1, DBI, ARFIP2, VEGFD, CHGA, FAM151A, IGFBP2, SELENOW, EGFR, IL15RA, CST5, THBS4, GNPTG, CDCP1, MYL6B, CHI3L1, TFF1, PGD, MAP1LC3A, NCAM2, MAP2K2, ASB9, NCAN, CAPN2, TFPI, REG4, CRYBB1, ALDOC, ENPP7, TNFRSF1A, PIP, ITIH3, CCDC80, NPNT, SOST, SOD3, DCUN1D1, PI3, ACTN2, MMP7, CXCL8, RSPO1, CD46, GABARAPL1, SPON2, REG1B, CDON, APOL1, TREM1, CA10, FLRT2, NFASC, EWSR1, LTBP4, KLK7, CTHRC1, HS6ST3, CA3, IGFALS, PCDHGA12, IGF2R, C1RL, ADAMTSL1, MLN, CLIC5, PTPRD, ZHX3, IGFLR1, C5, FCRL4, CHAD, TMX3, CACNA2D3, CNN1, KIT, COL18A1, CAPG, C1QL1, CST2, MXRA7, GC, ATF6, LEFTY2, DPT, NPPA, CLMP, PEAR1, IGDCC4, RBL2, C11orf87, IGFBP3, SLPI, RSPO4, CFP, CD55, HAVCR1, SEC13, AGRP, CCN5, PXDN, CPLX2, LUM, FBLN5, NOTCH3, SERPINC1, C1QTNF3, CRIP2, IL22RA2, GABARAP, CD5L, ADAMTS5, TIMP4, IGF1, MRPL21, ASPN, IL1R2, STC1, MFAP5, MSMP, RBFOX2, TNFSF15, NTN1, CTSV, PCOLCE, FSTL3, MFAP2, GHR, NRXN3, HPRT1, MFAP4, WFDC1, TMED10, UXS1, INHBB, LRRC32, TNFRSF11B, NEGR1, GDF15, SPINT1, THSD1, FMOD, EPHA2, SCARF2, SPINK7, NPPB, SET, DCTPP1, TREM2, KDR, CLEC3B, ADAMTS13, CA6, RET, ITIH1, PENK, CXCL10, AHSG, TRAPPC3, CILP2, SELL, CYB5D2, CHGB, PARVA, CD248, TXNDC5, KIR3DL1, OPCML, PTN, FABP3, PPY, AIF1L, SPINK14, CHIT1, TFF3, PLXNB2, CTSB, MSR1, EFEMP1, REG3A, MYL3, SMOC1, ENPP5, BOC, CBLN4, GPC5, COL1A1, FAS, PTGDS, ACYP2, NPW, GM2A

Column: Table1.XLSX-ST2_APliterature-Unnamed_3; Table1.XLSX-ST2_APliterature-Unnamed_7
Caption: Click here for additional data file
Genes (138): RNASE4, ATOX1, CXCL10, CRTAC1, GNPTG, C1RL, CAPG, TNFRSF1B, IL18BP, APOL1, WFDC2, PI3, TTN, CA3, PRDX6, PLXNB2, SCARF2, NOTCH3, FLRT2, ENPP7, PTGDS, DBI, ADAMTS13, SERPINF2, VWC2, TIMP4, NBL1, TFPI, REG4, CFP, TPSAB1, CLEC3B, ENPP5, RET, LEFTY2, BOC, SPON2, CHRDL1, DSC2, IL5RA, ITIH3, CLMP, CD5L, IGFBP2, PCOLCE, NPPB, CCL21, KIR3DL1, B2M, C5, TREM2, MSR1, SLPI, DCTPP1, KIT, AGRP, GC, FSTL3, EPO, APOF, CILP2, IL15RA, CBLN4, CCL23, REG1B, MFAP5, GPC5, DKK3, RSPO1, MLN, CST5, GDF15, ITIH1, CCDC80, TFF3, SMOC1, SOST, SPON1, PPY, TNFRSF11B, TNXB, NCAM2, VEGFA, NFASC, CTSV, COL1A1, CST3, STC1, LGALS3, EGFR, DPT, CDON, CDCP1, CCN5, CR2, CRIP2, TNFRSF1A, KDR, HSPB6, IGFBP3, CTSB, F2, UXS1, HAVCR1, EFEMP1, FABP4, IL1R2, CXCL8, TFF1, CD55, RSPO3, VEGFD, BCAN, CD46, SELL, MMP12, IGF2R, FBLN5, TFF2, MMP7, CHGB, COL18A1, EPHA2, REG3A, FAS, SERPINC1, SOD3, THBS4, CA6, SLAMF1, AMBP, PTN, IGFALS, CHI3L1, LUM, CHIT1, PLAUR, TXNDC5

Column: Table1.XLSX-ST2_APliterature-Unnamed_5
Caption: Click here for additional data file
Genes (128): TFF2, REG1B, TNFRSF1B, CRTAC1, FABP4, DPT, BOC, CLMP, GC, REG3A, LEFTY2, CD55, DSC2, IL18BP, KDR, ENPP7, CAPG, CHI3L1, PTN, CBLN4, IGFALS, CCN5, FSTL3, CD5L, CILP2, CHGB, FBLN5, STC1, ITIH3, CLEC3B, ITIH1, AGRP, COL1A1, VEGFD, NOTCH3, UXS1, EFEMP1, SPON2, PI3, FAS, PLXNB2, CST3, AMBP, CXCL8, CDCP1, EGFR, KIT, CD46, PLAUR, BCAN, F2, APOF, CHIT1, IL1R2, TIMP4, TREM2, GNPTG, DCTPP1, APOL1, COL18A1, IGFBP3, HAVCR1, IGF2R, RSPO1, CA3, EPO, CTSV, KIR3DL1, GDF15, CDON, HSPB6, GPC5, TNFRSF1A, NFASC, PCOLCE, SERPINC1, MSR1, TPSAB1, C5, SMOC1, SLAMF1, CFP, C1RL, RET, NCAM2, DKK3, REG4, THBS4, CR2, TFF1, CCL21, CRIP2, SOD3, CA6, WFDC2, MLN, CTSB, TFF3, SLPI, ENPP5, MFAP5, FLRT2, PPY, PRDX6, ADAMTS13, IL5RA, CCDC80, SOST, PTGDS, RSPO3, SELL, TFPI, NPPB, SCARF2, CHRDL1, EPHA2, IGFBP2, CST5, MMP7, IL15RA, LGALS3, LUM, TNFRSF11B, VWC2, DBI, ATOX1, CXCL10, TXNDC5

Column: Table1.XLSX-ST3_AP-Centenarian-Unnamed_3; Table1.XLSX-ST3_AP-Centenarian-Unnamed_7
Caption: Click here for additional data file
Genes (166): COL1A1, CA3, FAM151A, TFPI, CILP2, DNAJB12, KDR, TFF2, GREM2, TPSAB1, TMX3, CAPN2, ITIH3, EWSR1, TMED10, MXRA7, RANBP3, DCTN2, ADAMTS5, STC1, PARVA, TNFRSF1A, ALDOC, TIMP4, CCN5, EFEMP1, SVEP1, IGFALS, RSPO4, TAGLN, C1QTNF3, NPPB, SELL, GSTP1, RSPO3, NOTCH3, SLAMF1, CST5, CHI3L1, TFF3, CCDC80, AGRP, SMOC1, C1QL1, CD55, TRAPPC3, CHAD, PPY, FAS, MRC1, B2M, CRTAC1, LUM, LTBP4, THSD1, CDON, CHIT1, NBL1, HEXB, SPON2, RNASE1, MMP12, CST2, VEGFD, FLRT2, CDCP1, MYL6B, CCL23, IGFBP2, CAPG, SLPI, SERPINF2, TNFRSF11B, RBL2, IL1R2, IL18BP, SCARF2, FSTL3, TPSB2, PLAUR, NTN1, ITIH1, EPHA2, TNFSF15, CST3, CLMP, ENTPD1, COL13A1, TXNDC5, IGLL1, CD5L, DKK3, PXDN, APOF, EGFR, C1RL, NEGR1, TTN, AHSG, PTN, PCDHGA12, SET, MSR1, CBR1, VWC2, MRPL21, NFASC, ADAMTS13, CHGB, THBS4, CTSB, GHR, EMILIN3, TNFRSF1B, INHBB, RNASE4, IGFLR1, COL18A1, CA6, SPON1, MFAP4, TREM1, GDF15, WFDC1, IL22RA2, VEGFA, CHRDL1, WFDC2, CA10, OPCML, LMAN2, TREM2, NPW, IL15RA, CTSV, ENPP5, SPINK7, APOL1, NRXN3, REG3A, RET, LGALS3, CXCL10, REG4, PI3, LRRC32, RBFOX2, GABARAPL1, PCDH10, SOD3, DSC2, HAVCR1, CHGA, FMOD, MMP7, SPINK14, MFAP2, PLXNB2, KIT, CSMD2, ATF6, CYB5D2, CLEC3B, MAP2K2, PTGDS, DPT

Column: Table1.XLSX-ST3_AP-Centenarian-Unnamed_5
Caption: Click here for additional data file
Genes (155): TRAPPC3, PPY, COL18A1, AHSG, GSTP1, DCTN2, CLMP, FMOD, IGFALS, PLXNB2, EGFR, CST2, TNFSF15, ITIH1, IL22RA2, REG4, IGLL1, FAS, SPINK7, HEXB, CA3, NPPB, CHIT1, MYL6B, EMILIN3, APOF, RANBP3, RSPO3, HAVCR1, TPSAB1, CTSV, NFASC, LTBP4, TNFRSF11B, CAPG, CYB5D2, SET, CHI3L1, SLAMF1, AGRP, PXDN, RNASE1, FSTL3, C1RL, IL18BP, CTSB, REG3A, NTN1, FAM151A, CD5L, RBL2, CHGB, CXCL10, TFF2, APOL1, SCARF2, MSR1, VEGFD, WFDC2, CILP2, MMP7, TREM1, PI3, SELL, SOD3, MXRA7, C1QL1, COL13A1, CHRDL1, ALDOC, LMAN2, CSMD2, CBR1, MAP2K2, ENPP5, MFAP4, LGALS3, CA6, CCDC80, DNAJB12, MRPL21, CHGA, WFDC1, LUM, IL15RA, PARVA, TREM2, ITIH3, CDON, EPHA2, GABARAPL1, CST5, SPINK14, CLEC3B, CA10, PTGDS, SLPI, CRTAC1, THSD1, DKK3, THBS4, DSC2, IL1R2, TNFRSF1B, GDF15, NPW, CHAD, CD55, RET, NRXN3, TFPI, DPT, TNFRSF1A, ADAMTS5, SMOC1, ADAMTS13, TIMP4, LRRC32, VWC2, ATF6, KIT, COL1A1, KDR, TXNDC5, STC1, NOTCH3, PTN, RBFOX2, CCN5, TMED10, C1QTNF3, IGFBP2, RSPO4, NEGR1, INHBB, EFEMP1, SVEP1, FLRT2, GHR, MFAP2, PLAUR, IGFLR1, CAPN2, TMX3, PCDH10, PCDHGA12, CST3, TFF3, CDCP1, TAGLN, ENTPD1, OPCML, EWSR1, GREM2, SPON2

Column: Table1.XLSX-ST11_groupsRobbins-Unnamed_5; Table1.XLSX-ST11_groupsRobbins-Unnamed_10
Caption: Click here for additional data file
Genes (245): RBL2, PGD, RNASE1, AGRP, C1QL1, CNN1, TRAPPC3, TREM1, CXCL8, CHAD, CHGA, ASPN, THBS4, SERPINF2, SEC13, MFAP2, CILP2, COL13A1, CA6, IGF2R, CD248, B2M, FGFBP3, TNFRSF1A, CTSB, SOST, MAP2K2, IGLL1, MXRA8, COL11A2, LRRC32, CLIC5, TPSB2, IL1R2, WFDC1, EFEMP1, KIT, TTN, DCUN1D1, FSTL3, CCL21, GDF15, SPON2, HS6ST3, NAGPA, ACYP2, PENK, ADAMTS13, NNMT, TFPI, DCTPP1, NLGN1, PCDHGA12, PLXNB2, CTHRC1, CHI3L1, MMP7, DPT, SPON1, CBLN4, TPRKB, ADAMTS5, KL, NBL1, COL18A1, INHBB, TFF2, OPCML, CCL23, COL3A1, GABARAPL1, LGALS3, CCDC80, PTGDS, TXNDC5, HAVCR1, MAP1LC3A, ITIH3, CHIT1, SELENOM, SLPI, TPSAB1, ATOX1, KDR, TNXB, CTSV, C1RL, C5, IGDCC4, CDON, FAM151A, IGFBP3, PXDN, NPW, CPLX2, CRTAC1, MMP12, PPY, SPINT1, DSC2, GABARAP, DNAJB12, GPC5, STC1, FABP3, CSMD2, MFAP4, LUM, IGFLR1, CHGB, RRM2, SET, HSPB6, GXYLT1, CST3, UXS1, REG3A, ATF6, CAPN2, TREM2, RET, CNPY3, CACNA2D3, SLAMF1, PLAUR, GSTP1, REG4, REG1B, IL22RA2, DKK3, TIMP4, HTRA1, MRC1, PIP, IL5RA, NFASC, COL2A1, GREM2, AIF1L, RANBP3, CD46, NCAN, DDR2, EPO, VEGFA, ZHX3, PDCD6IP, CST2, NOTCH3, TNFSF15, TMX3, MATN4, NPNT, AHSG, LACRT, NTN1, CLEC3B, CA10, HEXB, RNASE4, RSPO4, NPPA, NTN4, PRDX6, PI3, PTN, CRYBB1, CD55, APOF, ACTN2, BCAN, MYL3, ARFIP2, LTBP4, ASB9, ITIH1, SELL, DCTN2, ITLN1, CBR1, SMOC1, CXCL10, NPPB, C6orf58, TAGLN, AMBP, EPHA2, SPINK14, GNPTG, TFF1, CAPG, GM2A, KLK7, KIR3DL1, IL18BP, ADAMTSL1, CD5L, PCOLCE, MYL6B, VWC2, SUMF1, RBFOX2, MXRA7, SOD3, SELENOW, TMED10, PARVA, EWSR1, CRIP2, FBLN5, PTPRD, SPINK7, EGFR, IGFALS, GC, GHR, CA3, MRPL21, CST5, CR2, MLN, MFAP5, CHRDL1, CCN5, MSMP, FLRT2, BOC, FMOD, FABP4, THSD1, PFDN2, MANSC4, SERPINC1, HPRT1, ENPP5, CYB5D2, DBI, CFP, F2, ENPP7, ALDOC, WFDC2, IGFBP2, NCAM2, TNFRSF11B
